Paper: PMC3355866
Source: Rummagene, which extracts columns of genes from supplementary tables. Genes are given as human symbols even where the study used another organism, and not in the table's order.

Column: bmi-7-2012-059.nxml--Gene_symbol
Caption: cancer patients (clinical stages I–III), and its 9 input variables (genes) are listed in **Table 2**  The 9 genes (constituent variables) of the F1 prognostic biomarker model, ranked according to their ROC AUC valueCCND1LAMA5FAAHRARACELSR1IGKV1-5DKFZp566H0824UBE2J1OXCT1
Genes (7): LAMA5, CCND1, UBE2J1, FAAH, RARA, OXCT1, CELSR1
